Paper: PMC8536382
Source: Rummagene, which extracts columns of genes from supplementary tables. Genes are given as human symbols even where the study used another organism, and not in the table's order.

Column: pnas.2100500118.sd04.xlsx-Dataset_S4-Supplementary_table_4_qPCR_and_RNASeq_data_luminal_epithelium
Genes (5): MX1, PGR, RBP4, SLC2A1, TIMP2

Column: pnas.2100500118.sd01.xlsx-Embryos_upstream_regulators-Embryos_significantly_enriched_upstream_regulators
Genes (261): A2M, ABCB6, ACVR1, ADRB2, AGT, AHR, AKT1, ANGPT2, APOE, AR, AREG, ARNT, ARNT2, ASXL1, ATF3, ATF4, ATF6, ATG7, ATM, ATP7B, AURKA, BMAL1, BMI1, BMP2, BMP4, BMP7, BRCA1, BRD4, BRD7, CASP1, CBX5, CCL5, CCN2, CCND1, CD247, CD28, CD38, CD40LG, CDKN1B, CDKN2A, CDX2, CEBPB, CETP, CLCA2, CNR1, CREB1, CREM, CSF1, CSF2, CTNNB1, CTSG, CYP1B1, DGAT2, DICER1, E2F1, E2F2, E2F3, E2F6, EGF, EGFR, EGLN1, EGR1, EHHADH, EIF2AK2, EIF2AK3, EIF4E, EP300, EPO, ERBB2, ERG, ERN1, ESR1, ESRRA, ESRRG, F2, FASN, FBXO32, FGF2, FGF21, FGF4, FLT1, FN1, FOXM1, FOXO1, GATA1, GDF2, GLI1, GNA12, GON4L, GPI, GSK3A, HBEGF, HDAC1, HGF, HIF1A, HOXB3, HOXB4, HSD11B1, HSD17B4, HSF2, HTT, ID3, IFNA2, IFNA4, IFNAR2, IFNB1, IFNG, IFNK, IFNL1, IGF1, IGF1R, IL15, IL1B, IL2, IL27, IL3, IL33, IL4, IL5, IL7, INSR, IPMK, IRF1, IRF2, IRF4, IRF8, IRS2, ITGB3, JUN, KAT2B, KAT6A, KDM5A, KDM5B, KDM8, KLF2, KLF3, KLF4, KRAS, LCN2, LEPR, MAP2K1, MAP2K4, MAP4K4, MAPK1, MAPK13, MAPK14, MAPK3, MAPK9, MBTPS1, MED1, MED13, MEF2D, MET, MITF, MKNK1, MLX, MLXIPL, MMP1, MMP3, MTPN, MXI1, MYBL2, MYC, MYCN, MYOD1, NDUFA13, NEUROG1, NFE2L1, NFE2L2, NFKBIA, NFYA, NOTCH3, NR0B2, NR1I2, NRG1, NRG4, NUPR1, OGA, OMA1, PAX7, PBX1, PDX1, PEX5L, PGR, PIK3R1, PITX2, PKM, PLA2R1, PLAUR, POR, POU5F1, PPARA, PPARD, PPARG, PPARGC1A, PPARGC1B, PRDM1, PRKAA1, PRKAA2, PRKCD, PRKCI, PRKN, PRL, PTEN, PTGER2, RAF1, RB1, RBL1, REL, RHO, RIPK2, RUVBL1, RXRA, S100A6, SCX, SENP1, SFRP1, SGPL1, SIM1, SIRT1, SIRT2, SLC13A1, SMARCA4, SOX11, SOX4, SP1, SP110, SPP1, SRC, SREBF1, SREBF2, STAT4, STK11, SUZ12, SYK, SYVN1, TBX2, TCF3, TCF7L2, TFDP1, TFEB, TFRC, TGFA, TGFB1, TGFB2, TGFB3, TGFBR2, TNF, TNFSF11, TP63, TP73, TRAP1, TRIM24, TRIM37, TRPC4AP, UCP1, VEGFA, WNT1, XBP1, XDH, ZAP70

Column: pnas.2100500118.sd01.xlsx-Embryo_let7_targets-Embryos_significantly_enriched_upstream_regulators
Genes (473): AARSD1, ABCC5, ABHD14B, ABHD17C, ACP1, ACSL6, ACSS2, ACVR2B, ADAMTS2, ADIPOR2, AEN, AGO3, AIFM1, AKAP6, AKAP8, ALDOC, AMOT, ANAPC1, ANKH, ANKRD39, ANKRD46, ANKRD49, ANKRD52, ANP32E, AP1S1, APH1A, APPBP2, ARG2, ARHGEF38, ARHGEF7, ARID3A, ARK2C, ARL5A, ARMC10, ARRDC4, ASAP1, ATG16L1, ATL2, ATP2A2, ATP6V0A1, ATP6V1F, ATXN7L3B, AURKB, AVEN, B3GALT5, BACE2, BCAT1, BCL2L1, BEND4, BIN3, BLOC1S6, BMPR1A, BRD3, BRWD3, BSG, BTBD3, BTF3L4, BTG2, BZW1, BZW2, C3orf38, C3orf52, C8orf58, CACFD1, CALCOCO2, CALU, CANT1, CAP1, CAPG, CASP3, CBL, CCDC144A, CCND2, CCNF, CCNY, CDC25A, CDC34, CDC42SE1, CDIPT, CDK6, CDKN1A, CDV3, CEMIP2, CENPK, CEP120, CEP57, CHD7, CIAO2A, CLCN5, CLP1, COIL, COL1A1, COL1A2, COL4A1, COL4A2, COL5A2, CPD, CPEB4, CPSF4, CRTAP, CSDE1, CTDSPL2, CTPS1, DAD1, DAPK1, DCAF15, DCBLD1, DDA1, DDX18, DDX19A, DDX19B, DIABLO, DIAPH2, DICER1, DIPK2B, DKK3, DLST, DMP1, DNAJB9, DNAJC1, DPH3, DPP3, DPYSL3, DSP, DUSP16, DUSP18, DYRK1A, E2F6, EDEM1, EDEM3, EEF2K, EFHD2, EGLN2, EHF, EIF4EBP2, EIF4G2, ELF4, ELP1, EMB, EOGT, ERCC4, ERGIC2, ERO1A, ETV3, EZH2, FADS2, FAM222B, FKBP3, FN1, FNDC3A, FNIP1, FNIP2, FUT4, FZD4, GABPA, GAK, GALE, GALNT1, GALNT2, GAS7, GATM, GDPD1, GHR, GIPC1, GK5, GLB1, GLRX, GNG5, GNS, GOLGA4, GOLGA7, GPAT3, GPAT4, GPATCH2, GPATCH3, GPCPD1, GPX3, GPX7, GRAMD2B, GREB1L, GTF2I, GXYLT1, GYG2, GYS1, HABP4, HAND1, HASPIN, HIC2, HIPK2, HK2, HMGA1, HMOX1, HOOK1, HS2ST1, HSPB7, HYOU1, IGF1R, IGF2BP1, IGF2BP3, IMPG2, INPP5A, INSR, IPO4, ITGB3, ITGB8, ITSN1, KANK4, KCNE3, KDM3A, KIAA1143, KIF27, KPNA4, KRAS, KRT19, LASP1, LBH, LBR, LCOR, LDB1, LGR4, LIMK2, LOXL2, LRRC20, LUC7L3, LYRM2, MAP3K1, MAP3K2, MAPK6, MDM4, MED28, MEIS1, MEIS3, METTL14, MFAP3L, MGA, MIB1, MLLT10, MOCS3, MPHOSPH6, MRPS24, MRPS33, MSI2, MSN, MTPN, MTUS1, MXRA7, MYC, MYCL, MYCN, MYO5B, NEK3, NEK9, NF2, NHLRC3, NID1, NID2, NKD1, NME4, NOL4L, NR6A1, NRAS, NSMCE2, NUDT15, NUP155, OSBPL3, OSTF1, P4HA2, PABPC4, PALM3, PARVB, PBX1, PCGF3, PCTP, PDE12, PDHB, PDP2, PGRMC1, PHACTR2, PIAS4, PIGU, PITRM1, PKIA, PLEC, PLEKHH1, PLEKHO1, PLOD2, PM20D2, PMAIP1, POGZ, POLD2, POLR2C, POLR2D, POLR3D, PPARGC1B, PPAT, PPP1R15B, PPP1R7, PPP1R8, PPP2R2A, PPP3CA, PRIM2, PRKAA2, PRKAR2A, PRPF38B, PRRC2A, PTGS2, PTP4A2, PURB, PXDN, PXMP4, RAB11FIP2, RAB11FIP4, RAB15, RAB8B, RABGAP1L, RAD9A, RALB, RALGAPA2, RALY, RASSF4, RBM19, RBM3, RBM38, RCN1, RDX, RFFL, RHOB, RHPN2, RICTOR, RIMOC1, RIOK3, RNF207, RNF44, RNF7, RNFT1, RNMT, RPL23A, RRM2, RRP1B, RRP8, RTCA, RUFY3, SALL4, SAMTOR, SARAF, SCD, SDK1, SEC24C, SECISBP2L, SELENOT, SENP2, SENP5, SIRAL2, SLC10A1, SLC16A9, SLC19A3, SLC1A4, SLC20A1, SLC25A13, SLC25A24, SLC25A27, SLC25A4, SLC30A1, SLC30A4, SLCO2A1, SLF2, SMAD2, SMAD4, SMARCAD1, SMARCC1, SMC1A, SMCR8, SMIM3, SMOX, SNN, SNX30, SOCS4, SPARC, SPCS3, SPINDOC, SREK1, SRGAP3, STAT3, STEAP3, STIMATE, STK40, STN1, STRBP, STX3, STXBP5, STYK1, SUCLG2, SULF2, SURF4, SYNCRIP, TADA2A, TAF9B, TAGLN, TARBP2, TBC1D13, TEAD3, TET3, TEX261, TFCP2L1, TGFBR1, THAP9, THEM4, THRA, TK1, TLNRD1, TMED10, TMED4, TMEM144, TMEM178B, TMEM41A, TMEM65, TMPRSS2, TNFSF9, TNIK, TP53, TPM2, TPP1, TRABD, TRHDE, TRIM71, TRMT1, TRMT13, TRPM6, TSC1, TSC22D2, TSLIG1, TTC14, TTC9C, TTL, TTLL4, TUBB4A, TUSC2, TXLNA, TYMS, UBXN2B, UBXN4, UFL1, UFM1, UGCG, UGT8, UHRF1, UHRF2, USO1, USP47, UTRN, VAV3, VCAN, VIM, VPS25, VPS26B, VPS33A, WASL, XAF1, XPNPEP1, XRN1, YPEL2, YTHDF3, ZBTB10, ZC3H6, ZNF226, ZNF33A, ZNF391, ZNF410, ZNF432, ZNF473, ZNF677, ZNF697, ZNF835

Column: pnas.2100500118.sd01.xlsx-LE_upstream_regulators-Luminal_epithelium_significantly_enriched_upstream_regulators
Genes (48): ACOX1, ALDH2, ARNT2, BRCA1, CD28, CD38, CFTR, CREB1, CTNNB1, CXCR4, EGFR, ERN1, EZH2, GAPDH, HGF, HIC1, HIF1A, IFNA2, IFNB1, IL13, IL15, IL1RN, IL5, IRF7, KLF3, MAP4K4, MAPK1, MYC, MYCN, NCOA3, NFE2L2, NPC2, NUPR1, PSEN2, RAF1, SHH, SQSTM1, STAT4, STK11, SYVN1, TCF7L2, TP53, TRIM24, UCHL1, USP18, VHL, WNT1, XBP1
